Paper: PMC13615424
Source: Rummagene, which extracts columns of genes from supplementary tables. Genes are given as human symbols even where the study used another organism, and not in the table's order.

Column: OBY-34-1967-s001.docx-7-Nearest_Gene
Genes (11): CARNMT1 CDH4 FOXP2 FTO GNG2 MYO5B NKX2-3 SSTR3 SUSD4 TTN ZNF423
